Source: Rummagene, which extracts columns of genes from supplementary tables. Genes are given as human symbols even where the study used another organism, and not in the table's order.

Genes (11): SLC17A3, MAF, ABCG2, PDZK1, SLC17A1, SLC2A9, SLC22A11, GCKR, SLC22A12, SLC16A9, ATXN2
Column: srep21440.nxml--NearestGene
Caption: 10−19 that is in line with earlier findings in Japanese and African American population (**Table 2**)  Comparison of effect size of known GWAS variants associated with SUA across different ethnic populationMAFSLC2A9SLC22A11ABCG2SLC22A12GCKRSLC17A3SLC17A1RREBATXN2SLC16A9PDZK1

Paper: PMC4763273
